Gene lists read by software from the paper's tables and supplementary files (Rummagene). Names were converted to human gene symbols, whatever the organism studied; row order is not kept.

Genes (10): EHMT1, RAB39B, NLGN4X, NRXN1, CDKL5, CACNA1C, TRPC6, FMR1, SHANK2, CHD8
Column: 13229_2020_Article_383.nxml--Genetic_variant_syndrome

Paper: PMC7733257
